Paper: PMC2766855
Gene lists read by software from the paper's tables and supplementary files (Rummagene). Names were converted to human gene symbols, whatever the organism studied; row order is not kept.

Column: v1.xml-Table_1-HDAC
Genes (11): HDAC1, HDAC10, HDAC11, HDAC2, HDAC3, HDAC4, HDAC5, HDAC6, HDAC7, HDAC8, HDAC9
